Source: Rummagene, which extracts columns of genes from supplementary tables. Genes are given as human symbols even where the study used another organism, and not in the table's order.

Genes (879): A4GALT, AANAT, ABCB5, ABCC3, ABCC5, ABHD17C, ABHD6, ACACB, ACAN, ACE, ACOD1, ACOT11, ACSM5, ACTR3C, ADAM12, ADAM19, ADAMTS10, ADAMTS5, ADCY6, ADD2, ADGRD1, ADGRE3, ADK, ADORA3, AFF3, AIM2, AKAP7, AKR1C1, AKR1C3, AKR7L, ALAS1, ALDH7A1, ALOX5, ALOX5AP, AMER1, AMIGO2, AMOTL2, AMPD2, ANG, ANGPTL6, ANKRD1, ANKRD22, ANKRD29, ANKRD33B, ANTXR1, APOBEC3A, APOBEC3B, APOBEC3D, APOBEC3F, APOBEC3G, APOC1, APOC2, APOE, APOL1, APOL2, APOL3, APOL4, APOL6, AQP9, ARAP3, ARHGAP20, ARHGAP6, ARL5B, ARMC9, ARNT2, ASAP2, ASCL2, ASNS, ASPHD2, ASRGL1, ATF3, ATF5, ATP13A2, ATP1B1, ATP6V0D2, ATP7B, ATP8B4, AUTS2, AXL, AZU1, B4GALT5, B4GAT1, BAALC, BANK1, BATF2, BATF3, BBS5, BCAS1, BCL11A, BCL2L14, BEAN1, BICC1, BMAL2, BNC2, BRCA2, BRD3OS, BRI3BP, BRIP1, BTN3A1, BTN3A2, BTN3A3, C12orf60, C1QA, C1QB, C1QC, C1R, C1RL, C1S, C2, C22orf42, C3, C3orf70, C4A, C4B, C5AR2, C5orf58, CA11, CABLES1, CACNA1A, CACNA1G, CACNA2D3, CADM1, CALHM6, CAMK1G, CASP1, CASP4, CASS4, CASTOR1, CAT, CATIP, CBS, CBX7, CCDC152, CCDC170, CCL13, CCL15, CCL24, CCL8, CCN3, CCNA1, CCND1, CCND2, CCR2, CCRL2, CD101, CD109, CD14, CD163, CD163L1, CD1A, CD1E, CD226, CD274, CD300E, CD300LB, CD302, CD38, CD40, CD69, CD7, CD74, CD80, CD9, CD93, CD99L2, CDA, CDCP1, CDH5, CDR2L, CDS1, CEACAM19, CELSR1, CEMIP, CENPF, CETP, CFB, CFH, CGAS, CH25H, CHI3L1, CHIT1, CHST13, CIROZ, CISH, CLCN4, CLEC17A, CLEC4A, CLEC5A, CLEC6A, CLMP, CMKLR1, CMPK2, CMTM4, CMTM8, CNGA1, CNR2, CNRIP1, COL15A1, COL23A1, COL4A2, COL6A1, COLEC12, COLQ, CPED1, CR1L, CRIP3, CRYL1, CSF2RB, CST6, CTLA4, CTNNAL1, CTNND2, CTRL, CTSC, CTSL, CTTNBP2, CUL1, CX3CR1, CXCL10, CXCL11, CXCL3, CXCL9, CYB5D1, CYBRD1, CYP27B1, CYSLTR2, DAB2, DAPK2, DCBLD2, DDX60, DDX60L, DEGS2, DENND11, DENND1B, DENND2B, DEPDC7, DEPTOR, DGKG, DHX58, DLEU7, DLGAP2, DNER, DPCD, DPEP2, DPEP3, DPYS, DPYSL3, DRAM1, DRC10, DTX1, DTX3L, DUSP5, DYNLT1, DYSF, DZIP1L, EBI3, EDARADD, EDN1, EHF, ELAVL4, ENDOD1, ENPP2, ENPP4, EPAS1, EPB41L5, EPGN, EPHB2, EPHX1, EPS8, EPSTI1, ERAP2, EREG, ERLIN1, ERP27, ESR1, ETV7, EVC, EXOC3L1, EXOC3L4, EXPH5, F13A1, F2RL2, F3, FAAH2, FABP3, FABP4, FAIM, FAM171B, FAM20A, FAM241A, FANCA, FAP, FAS, FBXO39, FBXO6, FCER1A, FCER2, FCGR1A, FFAR2, FFAR4, FGD2, FGD5, FGL2, FHL3, FILIP1L, FLRT2, FMNL2, FN1, FOLR2, FOS, FOXC1, FRMD3, FRRS1, FRY, FUT1, FXYD6, FZD3, FZD4, G0S2, GAL3ST4, GAPT, GAS6, GBP1, GBP2, GBP3, GBP4, GBP5, GCH1, GCNT1, GCSAM, GFOD1, GGT5, GGTA1, GIMAP4, GIMAP5, GIMAP6, GLDN, GLIPR1, GLIS3, GLS, GMPR, GNG12, GOLM1, GPBAR1, GPR31, GPR34, GPRIN3, GPX3, GRAMD1B, GRIN3A, GSDMD, GUCY1A1, GUCY1B1, GYPC, H1-2, HAPLN3, HASPIN, HCAR2, HCAR3, HECW2, HELZ2, HERC5, HERC6, HES4, HESX1, HHEX, HLA-DOA, HLA-DOB, HLA-DPA1, HLA-DPB1, HLA-DQA1, HLA-DQA2, HLA-DQB1, HLA-DQB2, HLA-DRA, HR, HRH2, HS3ST1, HSD11B1, HSH2D, HTR7, HTRA1, HTRA4, IDO1, IDO2, IER5L, IFI27, IFI35, IFI44, IFI44L, IFI6, IFIH1, IFIT1, IFIT2, IFIT3, IFIT5, IFITM1, IFITM2, IFITM3, IFNLR1, IGF2BP3, IGFBP4, IL10, IL12RB1, IL15, IL15RA, IL18RAP, IL1R1, IL1RN, IL27, IL31RA, IL32, IL4I1, IL7, ILDR1, IMPA2, INHBA, INSL3, INSL6, INSR, INTU, IQGAP3, IRAG2, IRF1, IRF7, ISG15, ISG20, ITGA6, ITGA7, ITGAE, ITGAV, ITGB5, ITGB7, JAG1, JAK2, JAK3, JAML, KANK2, KCNE1, KCNE5, KCNJ10, KCNJ11, KCNJ15, KCNJ2, KCNJ5, KCNK5, KCNMA1, KCNMB4, KCTD14, KCTD15, KCTD3, KHK, KIAA0040, KIAA0319, KIF11, KIF3C, KIFC3, KIR2DL4, KITLG, KLHDC7B, KLHL3, KLHL30, KREMEN1, LAG3, LAMA3, LAMC1, LAMP3, LAMP5, LAP3, LAPTM4B, LCP2, LDLRAD3, LDLRAD4, LEP, LGALS3BP, LIFR, LILRB4, LIMCH1, LIMK2, LMNB1, LMTK1, LOC102723475, LOC107983987, LONRF1, LPL, LRP3, LRP5, LRRC23, LRRC61, LRRK2, LTBP2, LY6E, LY6K, LZTFL1, MACC1, MAML3, MAMLD1, MAP1LC3C, MAPK13, MAPK8IP2, MARCHF3, MARCO, MCEMP1, MCF2L2, MCOLN2, MDGA1, MDK, ME3, MEFV, MEIKIN, MELTF, MERTK, MEX3B, MGAM, MGAM2, MME, MMP2, MMP25, MMP7, MMP9, MOV10, MRC1, MROH7, MRTFB, MSR1, MT2A, MTA3, MUC1, MX1, MX2, MYLK, NAV1, NBN, NCS1, NDRG2, NEDD4L, NEURL3, NFIA, NHS, NINJ2, NLRC5, NLRP12, NMI, NMNAT3, NOTCH3, NQO1, NR1H3, NR2F6, NRG1, NRGN, NT5DC2, NUB1, NUPR1, NXT2, OAS1, OAS2, OAS3, OASL, OLFM2, OLFML1, OLFML2B, OLIG1, OLR1, OPN3, OPRL1, OPTN, OR2I1, OSM, OTOF, P2RX5, P2RX7, P2RY1, P2RY14, PALD1, PALLD, PALM2AKAP2, PAPSS2, PARM1, PARP10, PARP12, PARP14, PARP15, PARP9, PAX5, PC, PCCA, PCDHGC3, PCYOX1, PDCD1LG2, PDE4B, PDGFC, PDGFRA, PDK2, PDK4, PDPN, PELI2, PFKP, PGAP1, PGCKA1, PHLDA1, PID1, PIM1, PITPNC1, PITX1, PKIB, PLA1A, PLAAT4, PLB1, PLCXD2, PLEK, PLEK2, PLEKHA6, PLEKHA7, PLEKHG3, PLSCR4, PML, PMP22, POMGNT2, PON2, PPA1, PPARG, PPFIBP1, PPM1E, PPM1H, PPP1R14C, PPP1R17, PRKCA, PRLR, PROC, PRR5L, PRRT2, PSD3, PSMB10, PSMB8, PSMB9, PSME1, PSME2, PSTPIP2, PTGFRN, PTPN13, PTX3, RAB20, RAB3D, RAI14, RAPGEF2, RAPH1, RASAL1, RBP1, RBP7, RCN1, REPS2, RFX8, RGMA, RGS16, RGS18, RGS2, RGS9, RHBDF2, RHEBL1, RHOBTB3, RIPK2, RMI2, RNASE1, RNASE4, RNASE6, RNF125, RNF144A, RORB, RSAD2, RTP4, RUBCNL, RUFY4, RUMY1, RUMY2, S100A4, S100Z, SAMD1, SAMD4A, SAMD9L, SASH1, SCARF1, SCART1, SCD5, SCG3, SCIMP, SCIN, SCO2, SDC2, SDC3, SECTM1, SELENOP, SELL, SEMA4D, SEMA6C, SEPTIN4, SERPINB9, SERPINE1, SERPING1, SERPINI1, SETBP1, SFXN2, SH3PXD2B, SHOX2, SIGLEC1, SIGLEC10, SIK1, SKI, SLAMF1, SLAMF7, SLC11A1, SLC12A3, SLC16A10, SLC18B1, SLC1A5, SLC22A5, SLC24A4, SLC27A1, SLC29A1, SLC31A2, SLC36A3, SLC37A1, SLC38A5, SLC43A1, SLC46A2, SLC46A3, SLC6A12, SLC7A8, SLCO2B1, SLCO4C1, SLCO5A1, SLFN12L, SMAD6, SMCO2, SMPD3, SMTNL1, SNX10, SNX20, SOCS1, SORL1, SP110, SP140, SPARC, SPATA12, SPATA6, SPICE1, SPON2, SPP1, SPTA1, SRGAP1, SRGAP3, SSBP2, SSBP3, SSH2, SSTR2, ST3GAL5, ST8SIA5, STAB1, STAMBPL1, STAP1, STAT1, STAT2, STAT4, STEAP4, STMN1, STOM, STOML1, STOX2, STX11, STXBP4, STXBP5, SUCNR1, SVEP1, SYNGR1, SYNPO2, SYT6, SYTL3, TACSTD2, TAGAP, TANC2, TAP1, TAP2, TBC1D16, TBX21, TBXAS1, TCN2, TDO2, TENT4A, TESC, TEX14, TFCP2L1, TFPI, TGFBR2, TGM2, TGM5, THBD, THBS1, TIFA, TIFAB, TIMP3, TIPE3, TLR5, TMCC3, TMEM107, TMEM119, TMEM169, TMEM217, TMEM255A, TMEM268, TMEM52B, TMEM54, TMEM67, TMEM71, TMIGD3, TMT1A, TMT1B, TMTC1, TNFAIP6, TNFRSF11A, TNFRSF21, TNFRSF8, TNFSF10, TNFSF13B, TNFSF18, TNFSF8, TNS1, TPRG1, TPST1, TRAFD1, TRANK1, TREM2, TREML1, TRIB2, TRIM22, TRIM69, TSPAN15, TTC8, TXN, TXNRD3, UBD, UBE2L6, UNC119B, UNC5B, UNC5C, USP18, USP6NL, VAMP5, VCAN, VENTX, VMO1, VN1R1, VNN1, VNN2, VPS9D1, VSIG4, VWF, WARS1, WDR35, WIPF3, XAF1, XRN1, XXYLT1, XYLT1, YPEL1, ZBP1, ZCCHC24, ZFTA, ZHX3, ZNF219, ZNF285, ZNF30, ZNF365, ZNF395, ZNF618, ZNF652, ZNF660, ZNF69, ZNF704, ZNFX1, ZNRF2
Column: 12974_2026_3967_MOESM1_ESM.xlsx-T_17_DEGs_Monocytes_IFNg-Unnamed_1

Genes (1374): A2M, AANAT, AASS, ABCA2, ABCB5, ABCC3, ABCC5, ABCE1, ABCG2, ABHD17C, ABHD2, ABI3, ABLIM3, ABTB2, ABTB3, ACACB, ACE, ACHE, ACOD1, ACOT11, ACP3, ACP5, ACSL1, ACSL5, ACVRL1, ADA, ADA2, ADAM12, ADAM15, ADAM19, ADAM8, ADAMDEC1, ADAMTS10, ADAMTS14, ADAMTS4, ADARB1, ADAT2, ADCK1, ADGRA2, ADGRD1, ADGRE1, ADGRE3, ADGRG3, ADISSP, ADK, ADM, ADORA2A, ADORA2B, ADORA3, ADPRH, ADTRP, AFDN, AFF2, AFF3, AGO1, AGPAT4, AGPAT5, AGRN, AHCY, AIFM2, AIFM3, AIM2, AK4, AK8, AKAP1, AKR1C1, AKR7L, ALDH1A1, ALDH1B1, ALDH2, ALG8, ALKBH8, ALOX5, AMDHD1, AMIGO2, AMN1, AMPD3, AMPH, ANGPTL6, ANKRD1, ANKRD22, ANKRD29, ANKRD33B, ANO5, ANTXR1, APBB1, APBB2, APCDD1, APEX1, APOBEC3A, APOBEC3B, APOC1, APOC2, APOE, APOL1, APOL3, AQP9, ARHGAP11A, ARHGAP23, ARHGAP6, ARL10, ARNT2, ARPIN, ASAP2, ASB13, ASGR1, ASGR2, ASRGL1, ATIC, ATP13A3, ATP1B2, ATP23, ATP6V0D2, AUH, AVPI1, AZU1, B3GNT7, BAALC, BACE1, BAIAP2, BASP1, BATF, BATF2, BATF3, BCL2A1, BCL2L14, BCL6, BCL7A, BEAN1, BHLHE40, BICC1, BIRC3, BLNK, BLVRA, BMAL2, BMF, BMP6, BNC2, BRCA2, BRI3BP, BTG3, C11orf21, C11orf96, C12orf60, C1QL3, C1QTNF1, C1R, C1RL, C1S, C1orf115, C1orf122, C1orf162, C1orf21, C2, C21orf58, C2CD2, C2CD4A, C2CD4B, C5, C5orf58, CA12, CACNB3, CADM1, CALCRL, CALD1, CALHM2, CALHM6, CAMK1, CAMK1D, CAMKK1, CARD16, CARD9, CASP1, CASP4, CASP5, CASS4, CASZ1, CAT, CATIP, CAV1, CAVIN4, CBFA2T3, CCDC106, CCDC125, CCDC134, CCDC152, CCL1, CCL13, CCL15, CCL17, CCL18, CCL19, CCL2, CCL20, CCL22, CCL23, CCL3, CCL3L1, CCL4, CCL4L2, CCL5, CCL7, CCL8, CCM2L, CCNE2, CCR2, CCR7, CD101, CD109, CD180, CD1D, CD1E, CD200, CD22, CD226, CD244, CD274, CD300E, CD300H, CD300LB, CD302, CD36, CD38, CD4, CD40, CD48, CD52, CD55, CD59, CD69, CD80, CD82, CD9, CD93, CD99L2, CDC42EP2, CDCA7L, CDCP1, CDKN2D, CDR2L, CDYL2, CEACAM3, CEBPA, CELF6, CELSR2, CEMIP, CENPF, CEP135, CETP, CFAP99, CFB, CGN, CH25H, CHCHD10, CHEK2, CHI3L1, CHI3L2, CHIT1, CHN2, CHST13, CHST15, CHST2, CIB2, CIITA, CIROZ, CISH, CKAP4, CKB, CLCF1, CLCN4, CLDN12, CLEC10A, CLEC11A, CLEC1A, CLEC5A, CLEC7A, CLGN, CLPB, CLU, CMPK2, CNGA1, CNKSR3, CNR2, COL15A1, COL17A1, COL1A2, COL23A1, COL4A2, COL8A2, COLEC12, CORIN, COTL1, COXFA4L3, CPEB2, CPED1, CPVL, CRACD, CRLF2, CRYM, CSF1, CSF2, CSF3, CSF3R, CSRNP1, CST6, CST7, CTNNBIP1, CTSK, CTSL, CTTN, CTTNBP2, CUZD1, CXCL1, CXCL13, CXCL2, CXCL3, CXCL5, CXCL6, CXCL8, CYP27B1, CYSLTR1, CYSTM1, CYYR1, DBP, DCUN1D3, DDAH1, DDIAS, DDIT4, DDR1, DDX28, DDX60, DDX60L, DENND2B, DEPP1, DEPTOR, DEXI, DGAT2, DGKG, DHRS9, DHX58, DIPK2A, DIRAS1, DLL1, DLL4, DMWD, DNAAF1, DNAH17, DNER, DNM1, DOK2, DPEP2, DPEP2NB, DPEP3, DPP4, DPYSL3, DRAM1, DRC10, DTX1, DTX2, DUS2, DUSP1, DUSP19, DUSP23, DUSP4, DUSP5, DUSP8, DYRK2, DYRK3, DYSF, DZIP1L, E2F2, EAF1, EARS2, EBF1, EBI3, ECE1, EDARADD, EDN1, EEF2K, EFNA5, EFR3B, EHD1, EHD2, EHF, EIF1B, EIF3CL, EIF4EBP1, ELFN1, ELK1, ELL, ELOVL6, ELOVL7, EMILIN1, ENAH, ENPP2, ENPP4, ENTHD1, EPGN, EPHB2, EPHB6, EPM2A, EPOP, EPS8, EPSTI1, EREG, ERFE, ERGIC1, ERP27, ERRFI1, ETS1, ETS2, ETV3, ETV3L, ETV7, EVL, EXOC3L4, EXOSC5, F3, F5, FAAH, FAAH2, FABP3, FABP4, FAM110B, FAM117B, FAM120C, FAM124A, FAM13A, FAM174B, FAM186B, FAM187A, FAM20A, FAM53B, FAM78A, FAP, FARSB, FAXDC2, FBN2, FBP1, FBXO31, FBXO39, FBXO41, FBXO6, FCAMR, FCAR, FCER1A, FCER1G, FCER2, FCMR, FCN1, FERMT2, FES, FEZ1, FFAR2, FFAR3, FFAR4, FGD5, FGF13, FGF2, FGL2, FIGNL1, FITM2, FJX1, FLRT2, FLT1, FMN1, FMNL2, FN1, FNDC10, FNDC3B, FNDC4, FNIP2, FOS, FOSL1, FOSL2, FOXM1, FOXRED2, FPR1, FPR2, FPR3, FRMD4B, FRY, FSCN1, FSD1L, FSTL1, FUCA1, FUOM, FUT7, FXN, FZD6, G0S2, GADD45A, GADD45B, GAL3ST4, GALM, GAPT, GARIN1A, GATM, GBP1, GBP3, GBP4, GBP5, GCGR, GCH1, GCHFR, GCKR, GCLC, GCNT1, GCNT4, GCSAM, GEMIN6, GFPT2, GGT5, GGTA1, GINS1, GJA3, GJB2, GK, GK5, GLI3, GLIPR1, GLIS3, GNA15, GNG11, GNLY, GP6, GPAM, GPC4, GPD1L, GPI, GPNMB, GPR137B, GPR146, GPR34, GPR83, GPR84, GPR85, GPRC5A, GPRIN3, GRAMD1A, GRAMD2B, GREM1, GSN, GSPT2, GSTO1, GSTO2, GXYLT2, GYPC, GZMB, H2AC19, H2AC6, HACD1, HADH, HAL, HAMP, HAPLN3, HAS1, HASPIN, HBEGF, HCAR2, HCAR3, HDAC9, HEATR1, HECW2, HEG1, HELZ2, HERC5, HERC6, HES1, HES4, HEY1, HGF, HHEX, HIF1A, HIVEP2, HLA-DMA, HLA-DMB, HLA-DOA, HLA-DOB, HLA-DPB1, HLX, HMBS, HMGA2, HMSD, HORMAD1, HPCA, HPD, HPN, HPSE, HR, HRH1, HS3ST2, HS3ST3B1, HS6ST1, HSD11B1, HSH2D, HTRA1, HTRA3, HVCN1, ICAM1, ICAM3, ICAM4, IDO1, IDO2, IDUA, IER3, IER5L, IFI27, IFI44, IFI44L, IFI6, IFIH1, IFIT1, IFIT2, IFIT3, IFIT5, IFITM1, IFITM3, IFRD2, IFT57, IGF2BP3, IGFN1, IL10, IL12B, IL15, IL15RA, IL17C, IL18RAP, IL19, IL1A, IL1B, IL1R2, IL1RN, IL24, IL27RA, IL2RA, IL32, IL36B, IL36G, IL36RN, IL3RA, IL4I1, IL6, IL7, IL7R, INHBA, INPP5D, INSL3, INSM1, IQGAP3, IRAK2, IRF4, IRF7, ISG15, ISG20, ISOC2, ITGA1, ITGA4, ITGA6, ITGA9, ITGAE, ITGB3, ITGB5, ITGB8, ITIH1, IVD, JAK3, JAML, KANK1, KCNC3, KCNE5, KCNJ2, KCNJ5, KCNK5, KCNMA1, KCNMB4, KCNN4, KCNQ1, KCTD15, KHK, KIAA0319, KIAA0513, KICS2, KLF7, KLHDC7B, KLHL30, KLHL31, KREMEN1, LAD1, LAG3, LAIR2, LAMA3, LAMB1, LAMB2, LAMB3, LAMC2, LAMP3, LAPTM4B, LAT, LCP2, LDLRAD4, LGALS2, LIF, LILRA1, LILRA4, LILRA5, LILRB1, LILRB2, LILRB4, LIMK2, LIPA, LMNB1, LOXL3, LPAR4, LPCAT2, LRG1, LRP11, LRP12, LRP3, LRPPRC, LRRC31, LRRC32, LRRC38, LSP1, LSS, LTA4H, LY6E, LY86, LY9, LYN, LYRM1, LYZ, LZTS1, M1AP, MAFF, MAML3, MAMLD1, MAN2A2, MANEAL, MAOA, MAP1LC3A, MAP1LC3C, MAP3K13, MAP3K20, MAP3K4, MAP3K5, MAP3K8, MAP6D1, MAPK11, MAPK8IP2, MARCHF3, MARCKS, MARCO, MARVELD1, MAS1, MB21D2, MBNL3, MBOAT1, MCOLN2, MCTP2, MDGA1, MDK, ME1, ME3, MECR, MEF2C, MEFV, MEI1, MEIS3, MET, METAP1D, MEX3B, MFNG, MGST2, MICALL1, MIS18BP1, MLEC, MLKL, MME, MMP1, MMP12, MMP14, MMP19, MMP7, MMP8, MN1, MNDA, MPEG1, MPZL1, MPZL2, MRAP2, MRM1, MROH7, MRPS6, MRTFB, MRTO4, MSANTD3, MSANTD3-TMEFF1, MSC, MSH5, MT1E, MT1F, MT1G, MT1H, MT1M, MT1X, MT2A, MTAP, MTF1, MTHFS, MTMR11, MUCL1, MX1, MX2, MXD1, MYCL, MYH10, MYLK, MYO1B, MYO1G, MYO5C, MYPN, N4BP3, NAB2, NAMPT, NANOS3, NBN, NBPF8, NBPF9, NCCRP1, NCR1, NDC1, NDP, NDUFAF2, NDUFAF4, NEDD4L, NEFH, NEURL3, NFAM1, NFIA, NFKBIA, NFKBIZ, NFXL1, NHSL2, NIBAN1, NINJ1, NIPAL1, NIPAL4, NKG7, NKX3-1, NLRP2, NME8, NOL4L, NOL6, NOXA1, NR1H3, NR4A3, NRCAM, NRIP3, NSUN7, NT5DC3, NT5E, NTSR1, NUBPL, NUDT10, NUDT6, OAS1, OAS2, OAS3, OASL, OGN, OLFM1, OLFM2, OLIG2, OMD, OPHN1, OPTN, OSBP2, OSBPL5, OSGIN2, OSM, OTUD7B, OTULINL, OXER1, P2RX5, P2RY11, PADI2, PAG1, PALD1, PALLD, PALM2AKAP2, PANX1, PANX2, PAQR8, PARM1, PARP12, PARP15, PARP9, PARVG, PBX4, PC, PCDH9, PCYOX1L, PDCD1LG2, PDE4B, PDE6A, PDGFA, PDGFRA, PDGFRL, PDK3, PDK4, PDPN, PDSS1, PDXP, PECAM1, PEMT, PERM1, PERP, PFAS, PFKFB2, PFKFB3, PFN2, PGS1, PHF1, PHGDH, PHLDA3, PHOSPHO1, PI3, PIEZO1, PIK3AP1, PIM1, PIM2, PIM3, PIP5K1B, PKIG, PLA1A, PLAC8, PLAC8L1, PLAGL2, PLAUR, PLBD1, PLCB1, PLCB2, PLCB4, PLD1, PLEKHG1, PLEKHG2, PLEKHG4, PLEKHN1, PLK3, PLSCR1, PLSCR2, PLSCR4, PLXDC2, PMFBP1, PNP, PNPLA1, PNPO, PNRC1, POLD1, POLQ, POLR1A, POLR1E, PON2, PPA1, PPAN, PPAN-P2RY11, PPARGC1B, PPBP, PPFIA4, PPIAL4G, PPOX, PPP1R15A, PPP3CC, PPP4R4, PRADC1, PRCP, PRDM8, PRELID3A, PRF1, PRKCA, PRKCH, PRLR, PROC, PROCR, PROK2, PRR11, PRR16, PRR33, PRRT2, PRSS21, PTGDR, PTGES, PTGFRN, PTGIR, PTGR1, PTGS1, PTGS2, PTP4A3, PTPN1, PTPN13, PTPN2, PTPN22, PTPRF, PTX3, PXMP4, PXYLP1, QTRT1, RAB11FIP4, RAB40B, RAB42, RAB7B, RAC2, RAMACL, RAMP1, RAPGEF5, RARG, RASA4, RASA4B, RASAL1, RASGRP1, RASL10A, RASSF8, RBFA, RCAN2, RCBTB2, RD3L, REM1, REPS2, RETN, RETREG1, RFX8, RGL4, RGS12, RGS14, RGS16, RGS18, RHEBL1, RHOBTB1, RHOBTB2, RHOH, RHOU, RIGI, RIMBP3, RIPK2, RIPOR2, RIPOR3, RNASE1, RNASE6, RND1, RNF125, RNF144A, RNF144B, RNF166, RNF175, RNF19B, RNF217, RPP25, RPS10-NUDT3, RPS6KA2, RRP15, RRS1, RSAD2, RTN1, RTN4R, RTP4, RUBCNL, S100A12, S100A4, S100A9, S100Z, S1PR3, SAMD1, SAMD9L, SAMSN1, SAP30, SARS2, SCARB1, SCARF1, SCD5, SCFD2, SCG3, SCG5, SCIMP, SCIN, SCN1B, SCN9A, SCRG1, SCYGR4, SELENOP, SEMA3A, SEMA4B, SEMA4C, SEPTIN4, SERPINA1, SERPINB10, SERPINB2, SERPINB4, SERPINB7, SERPINB9, SERPINE2, SERPINF1, SERPINF2, SESN2, SETD7, SFXN2, SGPP2, SH2D3A, SH3BP4, SH3PXD2B, SHOX2, SIGLEC1, SIGLEC12, SIGLEC15, SIGLEC5, SLAMF1, SLAMF7, SLC16A1, SLC16A5, SLC16A7, SLC17A9, SLC18A2, SLC19A1, SLC1A2, SLC22A5, SLC24A3, SLC25A37, SLC26A9, SLC27A1, SLC29A3, SLC2A3, SLC2A6, SLC30A4, SLC33A2, SLC37A2, SLC39A1, SLC39A10, SLC39A14, SLC39A8, SLC41A1, SLC41A2, SLC43A1, SLC46A1, SLC46A2, SLC46A3, SLC5A3, SLC7A5, SLC7A7, SLC7A8, SLC8A1, SLC8A3, SLC9A7, SLC9B2, SLCO4A1, SLCO5A1, SLFNL1, SMAD6, SMARCA1, SMC1B, SMCO2, SMIM3, SMOX, SMPDL3A, SMTNL2, SNAI1, SNAI3, SNX10, SNX9, SOCS1, SOCS2, SOCS3, SOD2, SOFU1, SORL1, SOX5, SP140, SPACA6, SPATA12, SPATA20, SPATA31G1, SPATC1, SPMIP2, SPRED2, SPRED3, SPSB1, SRD5A3, SRGN, SRM, SRPRB, SSBP2, SSTR2, ST14, ST18, ST6GAL1, STAB1, STAC, STARD13, STAT4, STEAP1, STEAP1B, STEAP3, STEAP4, STK17A, STK26, STK39, STMN1, STOM, STON2, STRIP2, STX1A, STXBP1, SUCNR1, SUSD1, SVEP1, SYNGR1, SYNGR3, SYNPO2, TARBP1, TBC1D30, TBC1D9, TCEAL9, TDO2, TESC, TESPA1, TEX2, TFAP4, TFCP2L1, TFPI, TFPI2, TGFA, TGFBI, TGFBR1, TGFBR2, TGM2, TGM3, TGM5, THBD, THBS1, THRA, TIAM2, TIPE3, TLE1, TLN2, TLR2, TLR5, TLR7, TM4SF1, TM4SF20, TMC8, TMCC2, TMEFF1, TMEM119, TMEM132A, TMEM158, TMEM170B, TMEM192, TMEM201, TMEM26, TMEM44, TMEM45B, TMEM54, TMEM86A, TMEM9, TMIGD3, TMOD1, TMPRSS9, TMT1A, TMTC1, TNFAIP3, TNFAIP6, TNFAIP8, TNFRSF11A, TNFRSF1B, TNFRSF4, TNFRSF6B, TNFRSF9, TNFSF15, TNFSF8, TNFSF9, TNIP1, TNIP3, TNNI2, TNNT2, TNS1, TOP1MT, TP53INP2, TPCN1, TPD52, TPSB2, TRAF1, TRAF3IP2, TRAPPC6A, TREM1, TREM2, TREML1, TREML2, TREML4, TRERF1, TRIB1, TRIB2, TRIM65, TRIP10, TRPA1, TRPV5, TRUB1, TSC22D1, TSPAN15, TSPAN32, TTC27, TTF2, TUBB3, TUBE1, TXN, TXNRD3, UBXN11, UCHL1, UCP2, UGCG, UGP2, ULK2, UNC5B, UPB1, UPK3B, UPP1, URB2, USP18, VAMP8, VARS1, VCAN, VEGFA, VEGFB, VIPR2, VNN2, VSIG4, VWCE, VWF, WIPF3, WNK2, WNT5A, WNT5B, WTAP, XAF1, XXYLT1, XYLB, YPEL4, ZBED3, ZBP1, ZBTB17, ZC3H12A, ZDHHC14, ZFP36L2, ZGLP1, ZHX3, ZNF124, ZNF285, ZNF30, ZNF365, ZNF395, ZNF404, ZNF462, ZNF483, ZNF487, ZNF519, ZNF658, ZNF69, ZNF704, ZNF726, ZNF74, ZNF835, ZNF850, ZNRF2, ZP3, ZSWIM4, ZSWIM5
Column: 12974_2026_3967_MOESM1_ESM.xlsx-T_18_DEGs_Monocytes_LPS-Unnamed_1

Genes (14): CEBPB, CREB1, ETS1, FOXP1, IRF9, JUN, MYC, PRDM14, SOX9, SPI1, STAT1, STAT2, TF, ZNF263
Column: 12974_2026_3967_MOESM1_ESM.xlsx-T_31_Monocytes_TF-Unnamed_0

Genes (9): IRF1, IRF9, KLF4, SPI1, STAT1, STAT2, STAT3, STAT5B, TF
Column: 12974_2026_3967_MOESM1_ESM.xlsx-T_36_Mono_PD-CTRL_G2019S-Unnamed_0

Paper: PMC13733072 (part 2 of 2)
